Paper: PMC8335898 (part 3 of 4)
Gene lists read by software from the paper's tables and supplementary files (Rummagene). Names were converted to human gene symbols, whatever the organism studied; row order is not kept.

Column: 12864_2021_7904_MOESM3_ESM.xlsx-up_Fts2_vs_Fs2-Unnamed_7
Caption: ≥ 2 and P < 0.00001 in Fts were identified (Fig. 2B, Table S2-1, **S2-2**)  Additional file 3: Table S2-2. Differentially methylated sites on mRNAs
Genes (1573): ZSCAN12, NUP54, CUL3, ATP6V1G1, CSDE1, TARS1, AVIL, PDS5A, PTK6, SPATA17, PNRC2, RNF216, USP40, SREK1, PPM1G, PCNX1, UBXN1, FAM107A, UFM1, VIRMA, FAM193B, YAP1, NUFIP2, BORA, HSPA4L, TSSK4, TRIM8, CABIN1, MT-CYB, USP6NL, AGO3, RBM33, VPS13B, METAP2, TENM2, PRRC2C, EARS2, TRIM37, NEK11, MRTFB, TBATA, RPN1, NUCKS1, TNK2, ENTPD5, MINK1, DDX17, RALGAPA2, UBQLN2, HNF1A, BARX2, ARHGAP29, CCNG1, WASL, ARID1A, C6orf132, WDR44, NRDE2, DIPK1A, DTWD2, SFPQ, ICE2, DMXL1, RILPL1, LUZP1, ANKHD1, TRIM17, AHCYL1, MIOS, USP7, UBQLN1, CCSER2, OTC, LARP1, LZTFL1, TBR1, WDR49, ZNFX1, MAP3K1, CASZ1, RPL8, APC, IRGQ, TCERG1, DDX6, MRPS2, PTPRG, SLTM, NFIB, SHANK2, ZNF518A, ZNF215, ADCY2, GPRIN3, GOLGA5, SPMIP8, MAPK6, EPHA5, PRPF6, PIN4, FNDC3A, COX11, ZFP36L1, KIAA1328, CSTB, AKT3, CEP350, CFDP1, SLC25A5, FBXW11, FOXO3, PCDH1, LGALS12, H1-10, SIRPB2, STK40, FNDC3B, NPC2, TMEM175, ZNF516, NHSL1, MAPK10, SLC35B2, HNRNPH2, OSBP, CCDC42, KIF27, STX17, OTUD4, MLLT11, VLDLR, HNRNPU, MSRB1, RSPH3, CARNMT1, SOX9, TJP1, ABCG8, UBE2R2, APBB2, H1-0, KANK1, SETBP1, ERGIC2, ZSWIM6, SUGP2, FOXM1, PLPPR3, RAB7A, WAPL, NFE2L2, ZNF641, USP43, NUCLEOLIN, TRIM23, GATAD2A, GPT2, ZMYM2, TOB1, MAPK8IP3, SMC4, EEF1B2, PLEKHM3, RPL36AL, FBXL18, RAB6A, WDR37, DAAM1, NR1H2, SF3A1, LRRC71, CTNNA1, PDCD4, RIBC1, FBXO24, FHAD1, POLR3C, KIDINS220, HIF1A, PPT1, IREB2, TBC1D14, BPTF, SIKE1, CXCL2, PHF3, HAPLN1, ACRBP, CDPF1, HECTD1, CTNND1, MTCL2, GOLGA4, REST, RPS5, AHNAK, ZNF644, ATP5F1A, RPL27, CCDC85C, MAIP1, EDC3, MAST2, INO80D, EBF2, ACTG1, TAFA4, HMGCS1, BTF3, DHX29, MICU2, TP53BP2, UBE2H, SPEM3, GTPBP1, SLC38A11, SIL1, ZC2HC1C, USH2A, OPA1, MYEF2, UBL3, RRAGA, PLCZ1, STAM2, P2RY11, MAST4, ADD1, MAP3K9, SMG6, HSPA1L, SETD2, CHCHD6, YY1, IGF1R, INTU, SAFB, RPS6KA3, YARS1, FOXA2, PCOLCE, AR, EHD1, HIPK3, ITGA2B, TTC33, LTN1, MT-CO2, DHX58, UBE2O, MYRIP, OTUD7A, ARHGDIA, ADAMTS6, CCND3, SMAD4, USP37, TBX2, TMEM184C, VASH2, BUB1B, RPS6KC1, PAK1, DHX15, CCDC40, MCL1, EFNB2, EIF4EBP2, FNDC11, DGKH, XYLT1, PRKCQ, PALM2AKAP2, MICAL3, USP1, DCAF1, SLC15A4, AFTPH, KDM2A, USP2, PIPOX, EXPH5, CUL2, POLR2G, CREBRF, SNRNP200, CFAP97, MTMR2, TRPC3, SETD1B, DMRTA1, LYSMD3, EMC7, NFKBIA, WDR35, SVIP, KLHL21, BTAF1, SLC38A12, ACBD3, MTHFR, ADAT1, USP34, SLBP, NRBF2, RNF146, KANSL1L, NASP, ATP23, RPS17, MYO10, PLCE1, PTBP3, SLC17A6, MYCBPAP, SEC23IP, CEP170B, MYH9, HAO2, LZTS2, HOXB8, TLE4, ZYG11B, YTHDF3, AP1G2, AKAP12, ITGB8, CES3, KIAA0513, KAT6B, YWHAB, SMARCC1, DIS3L2, ZBTB43, KIAA0319L, SDHAF1, PPP2R5D, GPX5, BAZ1B, NCOR2, MAPKAP1, PTMA, TTLL5, PDIK1L, FBXO21, CCND1, TBX3, RAB27A, MRPS34, CLIC6, SH3BGRL3, NDUFS5, GYS1, SERP1, CSNK1G3, IGSF1, CUX1, UBE2G2, UBXN2A, SLC25A6, H2AC6, CSTF2T, NUDCD3, EIF1AD, JAK1, MARK2, NFIX, DACT3, TXNIP, GIGYF2, DUT, EZR, NCOA6, ZBTB20, KMT2E, KMT5B, RRBP1, CLMN, HOXB7, S100PBP, ZBTB40, H3-3A, METTL25B, ZNF740, ZFYVE1, SPAG9, KLF10, F11, DHX32, HIRA, EML6, SP3, SMIM14, RAC1, DDT, DNAAF2, TLCD1, NRDC, TSLIG1, CCDC82, EGLN1, CCDC186, UBTD2, EPS8, ZNF217, KPNB1, ELOVL1, PPFIBP2, BRD2, IP6K1, SMPD2, SCML4, TLE5, GDE1, TRIM69, BBX, CCAR2, SENP7, ARID2, ZNF503, CEBPG, SPECC1, ANKRD12, RO60, GPD2, HSPD1, RPRD1B, SPTBN1, VTA1, MAGI3, OSBPL8, JMJD1C, HECTD4, FLII, NDUFS1, RASA3, PHF12, AOX1, PICALM, TERF2, RGS22, TATDN1, CDK2AP2, IQCE, SOS2, USP9X, FYCO1, UTP6, CRACD, ELAVL2, SMURF1, SNAPIN, CFL1, PRKAG2, NCOA1, MOSPD1, PABPN1, LRATD1, RBM6, NDRG2, CCDC197, TUBB4B, DDX24, WTAP, IQGAP2, CLPX, ZNF664, LYST, PRPS2, CCDC150, JMY, GSPT1, IL16, MT-CO1, CLCN3, KIAA1614, NWD2, HTR4, PIK3R1, TOR1AIP2, RECQL, SUPT7L, GPATCH1, GNE, TMSB4X, THRB, FAM168A, SF3B1, AMOT, XPO6, KLHDC3, MAGI1, TMEM39A, HSF2, ZC3H7A, PNN, VCP, RAB1A, CCPG1, CTSV, HCFC2, LEPROT, ENTR1, CAPRIN1, GPRASP1, PPIB, SEC24A, AHCTF1, CCDC191, NDUFB10, BTBD9, MTRES1, NUDT3, JUP, CEBPZOS, RBM15B, PRM3, NME2, STXBP5L, ZMYND11, EFCAB7, F12, MUC15, BICD2, NUP50, HIPK2, STK11, TESK2, CHD1, TBC1D8, RPL10A, GARIN4, PCCB, CEP295, FLYWCH1, OGFR, EP400, HOOK2, DNTTIP2, CYP19A1, KDM6B, MGA, ODAD4, ZDHHC8, TRIP12, FLVCR1, NFKBIE, SLC4A1AP, TUBB6, GOLGA3, ABR, SF1, CCT8L2, UBR5, HSPA8, PKD2, MAML2, ZKSCAN1, ZNF609, RREB1, WASHC3, MTUS1, MAP3K12, UHRF1, NABP2, RPLP0, SPEN, KITLG, VPS13D, ZNF146, SATB1, GFRA2, MKRN3, VPS18, MYBBP1A, H2AJ, VAPB, TNRC18, CAB39, SPG11, CD52, MORF4L2, ATE1, FAM20B, UBE2L3, FAM124A, CAMK2N1, CCDC54, NUP210L, TACC2, PHTF1, NOC3L, SNX12, TENM4, PACSIN2, KIF21B, ACTL7A, VTI1B, TDRD9, EXOG, EP300, EIF4A1, SF3B2, GATA3, LIMCH1, NANS, INTS5, DNAJB1, HSP90AA1, KLHL10, IPO5, TENT4B, TRIM24, KAT6A, BRD7, PRR14L, COL14A1, TAB3, TAOK1, EIF4A2, LNX2, MBP, SPPL2B, CALR, CCDC18, MLXIP, UQCRC2, DNAL4, OS9, RPL32, TBC1D2, RC3H1, PLEKHF1, GIT1, PATJ, PAM, HACL2, DDI2, WNK3, ESR1, SERBP1, SUMO1, SUGP1, HOXA5, CLIP1, RLF, ARHGAP35, C1orf141, PRPF8, TUBGCP3, ACSS1, UBE2D3, PRKD3, RPL22, MPHOSPH9, ACTR2, RAI1, DCAF5, LONP1, CALM1, ST6GALNAC2, ANKRD11, ARHGAP32, CTBP1, B4GAT1, EEF1D, IQCF1, GBF1, SNX21, KMT2C, H1-7, ARIH2, BNIP3L, FAM193A, BAZ2B, ACACA, HDGFL2, ZNF853, TSSK2, SBNO1, ACBD6, NPEPPS, GRHL2, PJA2, NSD3, ERAP2, EHMT1, MEIG1, BAG5, IDE, TRPM7, ARMH1, QSER1, BID, CWF19L2, PHACTR4, FAAP24, NHLRC2, ZBTB16, SRRM1, MED19, MSH6, DAPK3, HYAL2, TDRD7, ARF6, CHD8, EFHD2, KIF3B, NCOA3, SMC1A, EIF5A2, USP36, CD151, LATS1, ABCC1, MVP, RHOA, OR12D3, NCOA2, EEF2, CHP1, DIPK1B, KIF17, TIMM29, RNASE12, PBXIP1, THOC2, YTHDF2, FBRS, IFT22, RB1CC1, YEATS2, NKTR, IQCH, FAM184A, SH3GLB2, ASB5, BCLAF1, PPP2CA, FRS2, CA6, USP44, ZNF704, ESCO1, MRPL41, AP1G1, RPS15, NAT9, DDX20, SFMBT1, RPGRIP1L, CLUL1, USP47, SLF1, RASGEF1C, RSF1, COX17, AP2A2, GEMIN5, SHOC2, TNRC6B, PLEKHG3, ST7L, MPHOSPH8, AVL9, CSMD3, CREG1, ATG16L2, SH3BP4, RCOR3, ZNF407, OPTN, MDFIC, BCR, ASB8, POFUT4, NUDT9, YBEY, NOX5, PTP4A1, NCOA7, ZBTB18, DYNC1H1, SKI, ZNHIT2, LRBA, NUP62, EZH2, SNTB1, MBD3, SCMH1, EPG5, FAM3C, TADA2B, CILP2, MNDA, SCN5A, ITLN2, RANBP1, MYO1D, DDR2, SLC25A28, TPM1, EPB41, RLIM, SMC3, RABEP2, PARG, MTHFD2L, CD47, ADD3, ARID5B, HNRNPA2B1, SECISBP2L, FN1, CALM3, KLF5, MCM2, BRINP3, RPL35, TRIR, TFPT, SPOCK1, SEC61B, DDHD1, RBBP7, INCENP, TCF7L2, MSRA, GABARAP, CATSPERB, MPP7, PKIB, DLG5, SORD, SPATA31H1, CLINT1, BICRA, PSMA7, SH3BGRL2, MAML3, AGBL3, DSP, STRBP, TUT4, DZIP1L, ABHD16B, PRR30, ZCWPW1, CTTN, OSR1, SLC41A1, HSPA5, SIK3, MFAP5, DPP8, PRPF40A, ALMS1, SETD5, MTA2, BSN, GNAI2, FRMD4B, ZXDC, DNAJA4, ZC3H18, BRD4, SLC16A14, SEC24D, NSD1, MRS2, PCBP1, SAT1, CDK18, LCP1, ARID4B, GON7, GINM1, PIAS1, PCMTD1, FKBP5, ZCCHC17, HNRNPK, CLIC3, VEZT, RYR3, PPM1D, KRT8, ARHGAP21, MOB3C, SPTY2D1, BICRAL, TIAM2, PFN2, MTIF2, TAB2, UCHL3, MRPL49, EMX2, ASH1L, ETF1, KIF21A, CRYM, PAIP2, PHLPP1, AP3D1, GHRHR, YPEL5, SH2B1, RRAS, EXD2, SEC31A, OAZ1, SETX, RASAL2, PML, SLC7A6OS, RERE, TRAPPC12, ANGPT1, SUDS3, FAM120A, SHROOM3, TMEM260, MRPS6, GSTA2, FHIP1A, S100A11, ALK, ZFHX3, SLC25A3, MACF1, NHERF1, ABCE1, CDYL, ITGA5, RAB3GAP1, RASSF8, PSMD2, PHRF1, C1orf21, JMJD8, FLVCR2, SYNRG, UBC, FOXN3, CCDC70, CCDC93, ATXN1, NTAQ1, COBLL1, LRRIQ1, DSG2, AP3M1, DNAH9, IKZF2, EIF4A3, MBD1, ZNF106, OGA, SYT16, NR1D2, SSX2IP, HOXA7, TSPAN6, CPEB4, CENPF, BLTP3B, NCOA5, KIF3C, EPHX3, TASOR2, RBM12, LAMTOR3, ARFGEF3, FBXW7, FBXO25, DDX31, ZNF512B, TSPYL2, CTNNB1, BMS1, AP2S1, BSDC1, BRD1, KCNJ8, GALNT6, PABPC1, BLTP1, SNX18, ARFGEF2, ARL16, ARMCX3, CDC42EP4, TAX1BP1, AUTS2, TBXAS1, GSG1, TMSB10, RPS26, UBN1, INTS6L, CDK12, CDKN1B, CBL, GALM, WWC2, NAB1, AKAP4, NFATC1, TLCD3A, RBBP6, MIDN, RPL6, IFNLR1, YBX2, TNRC6A, SGO2, CALCOCO1, SP1, TTC28, NCOR1, SUMO2, SBDS, SLF2, FSIP2, TLE1, PPP6R3, NR4A3, RGS4, RPRD2, CHD6, GOLGB1, AMBRA1, RPL13, IER2, ZC3H11A, USP25, YME1L1, THNSL1, SLC39A11, EWSR1, ARL10, MARCHF2, DESI1, DEFB127, EXO5, RPAP2, XBP1, SACK1F, DIDO1, PRRC2A, MIB2, ARCN1, HNRNPA1, IRS2, FASN, PJA1, UPRT, CHD9, RPL17-C18orf32, TEX15, KIAA0753, MTFR2, JCAD, CETN1, PDE4A, CBFA2T2, POU3F3, CCDC149, ODC1, AFF1, FAM81B, IFT46, STOX2, ARPC4, HMOX2, SERPIND1, ZNF513, PREPL, KDM4C, EIF5B, NUDT12, PHACTR3, SH3BGRL, MDC1, SOX6, ARHGEF10L, SRPK2, C17orf75, CSE1L, SSRP1, EIF4E2, PSMA6, ANKRD28, SON, ZNF316, HNRNPM, MRPL17, KLF7, UBAP2L, AUH, PKM, PRRC1, ZBTB4, SERPINB12, SLC45A4, SIPA1L3, CNOT1, ARID1B, PLEKHA5, HYPK, NF2, ANKRD17, KLHL32, KRT74, PPFIBP1, YBX3, RNF121, PLEKHA6, EHBP1, UBAP1, UBE2V1, TOB2, HERPUD1, YLPM1, PHF7, SND1, BICD1, WNK1, MFF, LMTK2, FFAR2, VAT1, ICA1, HOXB6, NEURL1, PPP1R3B, CCAR1, GGN, ZBED1, PDE4DIP, CTSC, ALPK2, USP10, HEATR6, PTPN13, CYP7B1, RTL1, INPPL1, NOL8, PRDM4, DDX3X, RAB2A, MED13L, TEX2, PGK2, ARFGAP3, MPRIP, JHY, IFIT2, TPM3, TTC3, TCTN3, IQGAP1, LIMA1, CDC37, SAMD4A, TTI2, PPP1R13B, OGFOD1, ACTR1A, RPSA, EIF3A, RAB11FIP4, ZNF362, STAT5B, ZCCHC2, RRP1B, TSKS, GARIN2, TENT5C, MXD3, SHISA2, ERCC6, COIL, ZNF629, MAP2K2, PRMT2IP, CRY2, TUT7, TMF1, MT-ND1, NRIP1, PYGL, BRD9, MT-CO3, PRM2, TOPBP1, HMGN2, HELZ, SETD1A, GPANK1, NACC1, SLC39A7, GAPDH, ZC3H12C, GNMT, ARHGAP12, RALBP1, ZBTB38, CCDC182, BCCIP, RPS11, TUBA1B, NOL3, RPL7, SLC16A1, AP2M1, ACTB, ZNF276, ILRUN, RNF6, FAXDC2, GLA, HMGB4, CRK, LYAR, JARID2, CCDC28A, CARF, PCM1, SMARCC2, AKR1B1, ZRANB1, PTK2, MATCAP2, MLEC, GLYR1, MRPL57, LRATD2, KARS1, TMEM185B, NOTCH2, ELF2, SACK1H, BHLHA15, WBP2, CCNE2, FMN1, CEP162, AASDH, MYH14, HDAC1, STARD7, GSK3B, LARP1B, PAXIP1, CDK13, BCS1L, GSDMD, RRAGC, ZBTB7A, CEP128, ARHGAP24, SHISA3, RNF141, HDLBP, RANBP2, SCIMP, GLIS3, RNF145, RETREG2, AMN1, TMX4, TBC1D10B, THUMPD2, COX6A1, PHF21A, DNMBP, MTMR3, TOX4, ARL13B, CEMIP2, TRIM56, EPHX1, NKAIN2, PEG10, TOMM70, CAND1, ELOA, VCF1, IRGC, TNP2, ARID3B, FANCD2, CIRBP, CDV3, TCF20, LRRC8C, OXR1, VPS52, UNC13B, TPT1, DBI, CREBBP, ITSN2, FBXO5, RPL24, CHMP5, SAMD8, WDR6, ZNF24, SPATA45, SH2D5, ARF4, ATP6V1C1, TRIM36, WAC, ZFR, THRAP3, ZP4, CST11, CIPC, BAZ2A, PSMC5, PRKAR2A, DUSP1, RESF1, CLASP1, RPL18, ATF7IP, PHC2, RNF19A, LDOC1, TENT5A, CTBP2, SAV1, ST18, TEX50, IGFBP7, BCL9, ACVR1B, FMOD, MED13, FARP1, SIK2, BCAR1, CACFD1, RPL10, ZC3H13, MTNAP1, ANO1, NIN, RBM47, EAF1, NTNG1, GALK2, CLEC16A, TIGD7, ZFHX4, DUSP16, MPND, FRYL, ATP6V1E1, FNBP4, RPL5, PPP4R3B, CEP164, GIPC2, DNAJB2, NOL10, FEM1C, H1-4, ZFYVE16, UBFD1, RABEP1, SLK, ARHGEF2, FRAT1, GRIPAP1, HUWE1, PLCH1, FEM1B, BMPR2, SLAIN2, HNRNPD, RPS3A, SRSF4, BCORL1, PPP1R11, CYB5A, PANK3, BLTP3A, PYCR1, DENND2D, DISC1, RAB2B, BRD3, EHF, REV3L, NGRN, HIVEP2, SCAF4, ASB14, CASC3, TTC17, CABLES2, PIK3CB, PGBD2, PTP4A2, SEC16A, PALM3, AQP11, CTR9, FABP3, RPS4X, RPS20, AFF4, TRIM10, DCUN1D1, ERBIN, CMTM2, ATOSA, HMG20B, ACTN4, ZNF777, MSL1, CSPP1, OGFOD3, TAF7, IK, ZNF800, CHRNA3, N4BP2, TRIM28, STK24, GOLPH3L, FBXO39, USP53, OTUD7B, ZNF7, TRPS1, CCDC136, CHMP4B, RABGAP1L, ZBTB48, MKRN2, HARS2, TRAFD1, LPP, GPC3, SLC5A10, PEX14, GNG12, HORMAD2, MACC1, HDGF, BANF1, PRP4K, DLG1, DICER1, NBR1, SMARCA2, UHMK1, EIF4G1, GRK3, ZHX3, USP4, PPP4R3A, ACIN1, UBB, CRISP2, ARL4C, SHCBP1L, PLEC, RGS12, KLHL24, TRAM1, ZNF652, SMAD5, FAM32A, PAF1, BAZ1A, KBTBD6, DHX9, PNRC1, CEP126, DKKL1, CREM, GATA2, SRRM2, NEK1, KIAA1217, SETD3, LPCAT1, SMG1, PPP1CB, RBMXL1, USF3, KCMF1, UBALD2, USHBP1, BTG1, DDX5, TAF3, BRWD1, CABS1, CREB3L1, ARHGAP5, SRSF6, FITM1, SCN1B, FBXO38, SORL1, BZW1, INO80E, ELF5, NCOA4, PCF11, NUMA1, TRANK1, MBNL2, AFDN, YTHDC1, NOLC1, MGAT3, SUCO, RELN, SIN3A, EIF4G3, ARFGEF1, MYO1B, ATRX, ARK2N, AFF2, PIERCE1, DPF1, NTAN1, ANKS1A, ARL4A, LZTS3, MAP3K4, CIZ1, GNAS, BCL9L, RPS3, GPBP1, SPZ1, ZNF148, CLDN20, BAG4, CDO1, IRF2BP2, WIPF2, TSPYL1, PHLDB2, SSR2, DDO, WSB2, BHLHE40, TRIP11, CHD3, DENND2B, CBX4, ZHX1, PIP4K2B, CLTC, ABL1, P4HB, IPO7, GRM3

Column: 12864_2021_7904_MOESM3_ESM.xlsx-up_Fts2_vs_Fs2-Unnamed_13
Caption: ≥ 2 and P < 0.00001 in Fts were identified (Fig. 2B, Table S2-1, **S2-2**)  Additional file 3: Table S2-2. Differentially methylated sites on mRNAs
Genes (85): MAGI1, ARHGEF2, PBRM1, BCAR1, NCOA2, INPPL1, CCAR2, FOXN3, ESR1, NWD2, TNK2, GTF3C3, WAPL, FITM1, MTFR2, KMT2E, NEURL1, CIPC, STK11, DESI1, HSPD1, CFDP1, MB21D2, SRSF4, PLCZ1, FFAR2, ICE2, NABP2, PPP4R3B, SON, GAPDH, NR1H2, PSMC5, NTNG2, PTK2, CEP162, RPSA, TENM2, PPP4R3A, FOXO3, CHD1, TPT1, PRRC2C, MSRB1, LIMA1, MMUT, TRAFD1, GPANK1, CCDC179, EIF4G1, RPS4X, DHX58, BRD2, ANGPT1, HMGN2, SMAD4, RTL1, TMSB4X, ZBTB18, SRSF6, SAT1, CFAP97, NOC3L, CIRBP, NCOA3, EWSR1, KLF7, ACTB, SLF1, MCM7, TUBA1A, TENM4, RAB1B, PTBP3, ZBED6, WNK1, DNAJB1, KAT6B, FABP3, DUSP1, DAPK3, RPL22, CEP295, CEP126, MINK1

Column: 12864_2021_7904_MOESM3_ESM.xlsx-down_Fts2_vs_Fs2-Unnamed_7
Caption: ≥ 2 and P < 0.00001 in Fts were identified (Fig. 2B, Table S2-1, **S2-2**)  Additional file 3: Table S2-2. Differentially methylated sites on mRNAs
Genes (115): TRNP1, CTXN3, B4GALNT4, RBPMS, GFY, TPCN1, IL16, POLD1, CAPN12, GRIK3, SLAIN2, NELFB, ZNF536, S1PR3, STARD8, GABRR2, GABRA5, OGFOD2, DNAH17, STRN4, SLC23A2, CTIF, CGNL1, CUL1, GTPBP8, CAMTA1, UCP3, LYSMD2, SELENOM, P3H3, SHISA7, PDHA2, ACOT12, CACNA1B, WDR44, PNKP, CSTA, SNCB, GNG10, PDE3A, AGXT2, ACAT2, KAT5, TBX5, RUNX3, GRB14, RASIP1, KRT1, HSPA4L, JAG1, SRF, SP4, HTR6, YY1, EMP2, ILF3, MUS81, MPG, CA2, GARIN3, TMEM134, GAL3ST1, TMEM59L, SLC13A4, SFXN4, MRM1, LPCAT4, PCYOX1, MTCL1, CALB1, CD37, WARS2, PRR36, WDTC1, NPTXR, GRK3, HABP4, FRAS1, ST3GAL4, NFATC4, TMEM38A, GALNT10, NCLN, CFTR, SLC32A1, MARCHF10, ACHE, PIM1, C10orf71, TLR4, PRPF3, GUCY1A2, PLXDC1, TNFAIP2, SEPTIN12, MICALL2, CDYL2, SSBP2, TPRN, GSPT2, MPPED1, FBN3, PRICKLE2, CNMD, RALY, PSD2, CDH15, CRTC2, RRP8, EYA4, CFLAR, KIAA0930, MOB3A, LMO1, MRC2

Column: 12864_2021_7904_MOESM3_ESM.xlsx-up_Fts3_vs_Fs3-Unnamed_7
Caption: ≥ 2 and P < 0.00001 in Fts were identified (Fig. 2B, Table S2-1, **S2-2**)  Additional file 3: Table S2-2. Differentially methylated sites on mRNAs
Genes (993): RPS6KA3, FAM32A, RTL5, FNDC3B, MATCAP2, SATB1, MTUS1, APC, GLIS3, RREB1, SMG6, EZH2, POLR1D, CSDE1, CAPRIN1, REXO5, TENT5A, RBBP7, COL14A1, SIMC1, FMN1, CAVIN1, EEF2, RPLP0, GOLGA4, TENT4B, RPL30, IDH2, ZNF740, DAPK3, ZKSCAN1, BNIP3L, IRF2BP2, FEN1, GINM1, CTBP2, NAT9, KIAA1328, RPRD2, TMEM175, FBXW7, CDK2AP2, ALMS1, MFF, RRAGD, PLEC, BICRAL, USP9X, SIPA1L3, DAAM2, H3-3A, NFIB, AHNAK, USP2, LRBA, MYO1B, NEB, SETBP1, CILP2, FOSL1, PHACTR4, P4HB, STX17, GPATCH2L, AUTS2, SMG1, HMG20B, AQP11, SYVN1, CABS1, MT-CO3, RNF145, DEF8, SCRT1, EZR, ARID1B, RELN, CRYM, ZNF217, UBE2G1, AMOT, RFC1, ACTN4, GATA3, PLCH1, MRPS2, FLII, THOC2, NFIC, DIPK1A, PLCB3, MFN2, MYO6, METAP2, EMC8, RSPH3, GRK3, CYB5A, CEP350, LIMD1, SLC35B2, SMARCC2, MANEAL, DRC4, TRIM22, RB1CC1, RPS11, H1-7, RALGPS2, PLPPR3, CSE1L, CPEB4, PPP4R2, NPC2, ZNF148, SAT1, RPS5, TNRC6B, PAK3, SRPK1, ZC3H11A, MDC1, TAB3, MED13, MIOS, WDR44, LAX1, HOXD3, TSC22D4, TNRC6A, PLEKHA5, NKTR, NUFIP2, LCP1, RANBP3, PTBP3, BZW1, BRAF, TET2, FTL, TESK2, SALL3, MARK2, RANBP1, MON1B, STRBP, ARMCX3, MYH14, ATE1, PTK6, CDH11, RPL6, DCAF5, VPS52, MAST4, ARSB, IFT46, DENND2B, CREBBP, RABGAP1L, DLGAP3, VCP, C9orf152, SLC25A6, DNTTIP2, PPP1R10, KCMF1, SLC45A4, FARP1, RPL36AL, GSTCD, UBN1, SETD1A, CHCHD6, AFF1, MLLT10, RPL27, MSRB1, HNRNPU, PHF3, WNK1, GRHL2, RPS4X, SERP1, HELZ, PRPF3, SPAG9, INTU, ACTL7A, MRPL49, PDE4A, ATF7IP, PLCXD3, FAM81B, MAIP1, PPM1G, GAPDH, S100A11, ADD3, ARHGAP21, CDH1, JAK1, CAMK2N1, TEX2, FASN, NEK4, BCL9, CLK4, KIAA1614, MTFR1, MT-CO2, HNRNPA1, SACK1F, ANKHD1, SHC1, KLHDC2, SON, BCLAF1, ASH1L, ARHGAP32, RNF121, FERMT1, ZNF629, RBBP6, OAZ1, BARX2, NSD3, SECISBP2L, HIPK3, CHD1, RPS20, NRDE2, ACIN1, TRIP12, NUP62, ENTR1, TAOK1, HSPA4L, SIN3A, ATP5F1A, FMO4, HDGF, KLHL28, MBD2, SLC5A10, PLB1, ERBIN, PJA2, HDLBP, CEP164, JCAD, ARHGAP5, MBD3, SNX21, FOXM1, TRIM72, DENND2D, ARK2N, PIK3CB, KBTBD6, BMP2K, RBM47, PUF60, KANK4, ZBTB34, ZBTB7A, IQCE, LUZP1, IGFBP5, PBXIP1, BMP4, EVI5, FOXJ3, PRSS54, BAG5, PSMA7, ARHGAP29, CNPY3, TOB2, ITGA2B, AP1G1, MAPK8IP3, IGF1R, SLC12A2, CHD7, ZC3H13, FAM161B, RAC1, BTF3, ATXN2L, H1-10, KLHL6, TBC1D14, SNTB1, MPHOSPH8, RBM15B, CNST, PPP4R3A, MYBBP1A, NDUFS1, KLRB1, ESCO1, GNAS, NUP50, ARF6, NR1I2, PRM2, SYNRG, ZC3H12C, EIF2S2, BLTP3A, GPR63, NSD2, CRACD, BRAP, NCOA5, EIF5B, KANSL1L, CPA6, DHX32, MTIF2, PAIP2, PRRC2B, CCDC186, ALDH3A2, ARHGAP35, CRK, RBM6, TLE4, YTHDF3, ABCE1, NOLC1, TBC1D10B, RPL10, ARMCX4, SF3B2, ERAP2, NHERF1, MORF4L2, USF1, SNRNP35, RBM46, ZSCAN12, ELF5, PPP2R1A, ZNF618, USP40, OXR1, ARL4A, HEATR6, RESF1, SETD3, EHF, SCYL2, FKBP5, LARP1B, ARF4, KRT8, UBXN1, ZNF503, GON7, ZNF205, PDZD9, NCOA4, ZNF32, MBTPS1, FRYL, MED19, NCOA2, UBE2D3, AGBL5, HIF1AN, CTNNB1, NCOA7, ARIH1, TSSK2, PPP1R3B, PIERCE1, CFAP77, SEC23IP, EGFL6, CLEC16A, HOXB6, DCAF1, CEP68, SH3BGRL, COX7C, ARHGEF11, MRPL18, GARIN2, FHIP1A, PAPLN, SF3A3, IQGAP2, SCAF11, FYRD1, SAMD4A, CCND3, PRKD3, DDX6, MPHOSPH9, MAML2, DEF6, OGFR, SF3B1, RNF19A, POU3F3, HSPD1, ACBD3, AGBL3, MED30, NOL3, SPEM3, BNIP5, HYLS1, HYPK, COBLL1, PPP2R3A, FLOT1, MT-CYB, GHRHR, LMO7, NSD1, MIA3, RPS17, PPP1R12B, AKAP4, YWHAQ, YWHAB, TPT1, CABLES2, RNF216, TLE5, ARHGDIA, IQCH, CDK13, FAM193A, KIAA0513, ACTR1A, ELAVL1, TPM1, H2AC20, JMY, CST11, ITSN2, ASB8, LATS2, HOXD8, SFMBT2, ZFYVE16, PCNX1, DHCR7, B4GAT1, MPP7, UBB, MT-CO1, TMTC3, KLHL24, SLC16A1, EIF3A, ARHGEF10L, DDI2, APAF1, FAM161A, PRPF8, ODC1, SUCO, GCN1, INPPL1, FAM20B, CFAP418, SAMD12, RPL8, PARG, DBN1, SC5D, SSR2, ZFHX3, SNX18, MAD2L1BP, EDC3, STAU1, CPEB2, EEF1B2, PRPS2, ANKRD11, IRF5, KLHL32, ZNF513, CALR, SSRP1, SHOC2, HOOK2, ADAMTS4, NPEPPS, ALOX15, SPTBN1, RCOR1, MFHAS1, GSPT1, AP3M1, CREBRF, CLIC3, AUH, PJA1, PLEKHG3, ATG16L2, ODAD4, H1-0, CEBPG, CHD3, AHR, STAT5B, CDO1, IWS1, H2AJ, BRD3, GATA2, MRTFB, ACTG1, AMBRA1, TBX2, RPL17-C18orf32, CHD6, SLC25A28, TRIM17, MAGI3, SPCS3, SMARCE1, ZSWIM6, CACNA1A, CSRNP1, PLSCR5, LRATD1, EMX2, CDK12, OTUD7B, NDRG2, TRIP11, VCF1, ZCWPW1, RAB7A, HSPA8, ZNF488, PPP2R5D, TRIM27, ABCG2, GARIN4, RPL18, NFIA, MTHFD2L, KAT6B, FSD1L, EDDM3B, ARIH2, TOLLIP, PANK3, SCG2, PCF11, LIMA1, RPSA, BTG1, ZC3H18, SS18, CCSER2, ZBTB11, NUCKS1, GIPC2, NFKBIE, NRIP1, RIBC1, MTMR3, NOL8, HTR4, C4BPA, SCMH1, TTLL7, PHF13, LBH, UBE2R2, TLCD1, SMC3, S100PBP, AFF4, IRGQ, EIF4G3, TACC2, PPP1R9A, OGA, SP1, ZFHX4, RAD54L, DNMT1, AR, HNRNPR, TAB2, HIF1A, PIK3R1, CEP85, TTC4, UBE3C, C6orf132, OLFM2, ANKRD17, BSDC1, TRAM1, ENOPH1, COX11, OS9, EMG1, RBM33, NOL7, DACT3, ANKRD28, MT-ND1, TAF7, KIF3B, FKBP4, CCDC136, SBNO1, PRR14L, TNP2, CHD8, RPL7, PKM, LPIN1, TSKS, AGBL2, PPP1R13B, MTA2, CTNND1, DDX3Y, PRKAG2, CD207, SETD5, TBC1D5, ST6GALNAC2, TNPO1, TMSB10, ARCN1, TEX10, TTC3, TSPAN6, LNX2, ACTL9, PATJ, PNMA1, CHD9, NDUFB10, MLLT11, HNRNPA2B1, PHIP, PNRC1, YPEL5, ARFIP1, EXOC5, ABL1, ARHGEF2, SMAD5, SHROOM3, UBALD2, RERE, RPL10A, KMT5B, HIPK2, AKAP12, HSP90AA1, NBR1, SRSF4, BRD1, RIF1, FNDC3A, AFF2, PTMA, MICOS13, PACSIN2, SFPQ, RAD18, XBP1, VTI1B, MCM2, TRIM8, DMXL2, SIK3, NCOR2, HDAC1, SLK, RABEP1, UBAP1, SLC7A6OS, OPTN, SORD, USP6NL, SERBP1, LIMCH1, MYNN, TPM3, NUMA1, DIDO1, BCAS1, DDIT4, BCR, CUX1, CD47, CALCOCO1, TRIM50, WIPF2, TBC1D8, TUBA1B, TEX50, CHAT, PSME3, ACBD6, CDRT4, MLEC, SLC41A1, RPS3A, EEF1D, SHROOM2, WBP1L, MOSPD1, FN1, RHOA, TUT7, FAM107A, CDYL, PRM3, LYSMD3, JMJD1C, GPANK1, ATP10B, NUCLEOLIN, DISC1, HMGB4, NACAD, BBX, CCDC85C, DSP, SHISA2, SYNE2, TMEM260, RAD9A, NFIX, EIF4G1, MYH9, AGFG1, C1orf21, UBE2V1, TRPM7, EHBP1, MISP3, KMT2C, TBX3, WAPL, OTULIN, NEK1, TRIM36, SH3BP4, RGS12, PCMTD1, SMIM14, ABR, FBXO24, SLTM, ARID2, CCK, GDI2, NHSL1, PCDH1, SAFB2, ZDHHC15, MINK1, PDLIM7, KIAA1217, TRRAP, DICER1, BCCIP, CSPG5, CTDSPL2, PIK3AP1, ARRB1, STMN1, CYB5B, TMEM184C, SHCBP1L, PABPC1, ZNF853, COX7A1, SEC16A, GNAI2, TADA2B, ELF2, TOMM20, BEX4, HMOX2, TTC28, TXNIP, FAM120C, FAM177A1, FOXO3, SRRM1, BPTF, KMT2E, RPL38, WDR83, CCPG1, TRIM37, BICD2, NACC1, USP4, ELMO1, ELOA, MSH6, C19orf44, MARK1, VASH2, TSSK4, IPO7, NFE2L2, AFDN, DCAF6, PRPF40A, SETD2, DKKL1, CRISP2, YARS1, LMLN, LATS1, TRAFD1, PHLPP1, EPS15, RALBP1, LNX1, NHSL3, WAC, PDE4DIP, USF3, GSTA2, SKI, MARF1, EXOG, SUGP1, CCT8L2, SPART, MZT1, RO60, GPRIN3, DUSP16, GZF1, LIPI, PTPN21, PRR30, CLINT1, PDCD4, NCOR1, ATP6AP1, RPL5, KLF5, RNGTT, PNRC2, ZPBP, SP3, SRRM2, FMOD, LONP1, SETD1B, RAI1, SMARCA5, DZIP1L, TCF20, AMN1, NRDC, LDOC1, TMF1, FAM120A, USP54, ZBTB18, RPAP2, INCENP, SEC31A, SCN8A, MICAL3, EIF1, MAPK10, LMTK2, ZHX1, HNRNPA3, THRAP3, SPTAN1, DLG5, ALPK2, HSPA5, HNRNPK, GOLPH3L, METTL25B, NEURL1, GOSR1, ZMYM2, ARID5B, SLAIN2, SHANK2, PRRC2C, LARP1, REST, KHSRP, BOD1L1, ZCCHC2, ZFYVE1, HIRA, PIM1, VEZF1, SPZ1, TLE1, DST, ZBTB38, LTAP1, SIM1, KCNQ2, HAPSTR1, SEC24A, ANGPT1, ZNF383, DDX3X, NFATC1, TTLL8, FLVCR2, PTP4A1, TJP1, WDR12, DNAJB2, PABPN1, TDRD9, RPL35, ARID1A, MBNL2, GBF1, BHLHA15, VIRMA, HMBOX1, RPS26, TLE3, AGPS, C16orf46, BRWD1, ZSWIM7, MAPKAP1, SLC17A6, BCORL1, ACOT8, RPL32, SMC1A, HECTD4, ARL13B, VPS37C, EP300, EPG5, MRPS34, BRD2, ABI2, PPM1D, BCL9L, CLTC, TNRC18, CES3, DHX16, GSE1, NIN, HMGCS1, C9orf78, SLC46A2, CDV3, PGAP6, WDFY1, ROCK1, ZBTB20, HECTD1, SOX9, GRIPAP1, RPL13, RDH16, ARHGEF4, ABCF1, GLA, MGAT3, HMBS, GOLGA5, SPEN, LRATD2, LURAP1, BRD4, PLEKHB2, SLC25A3, MEGF9

Column: 12864_2021_7904_MOESM3_ESM.xlsx-down_Fts3_vs_Fs3-Unnamed_7
Caption: ≥ 2 and P < 0.00001 in Fts were identified (Fig. 2B, Table S2-1, **S2-2**)  Additional file 3: Table S2-2. Differentially methylated sites on mRNAs
Genes (129): SFXN4, TAF1C, ATP8B3, TNFRSF9, PSMD5, PDE3A, PPP1R26, ZC3H8, C2orf80, TMEM59L, PEAK1, PNKP, TBC1D10C, DPYS, TRIM3, LYSMD2, PALM2AKAP2, PRR36, RAG2, PAX7, WDR6, IVNS1ABP, DNAH17, CLTC, NUMA1, ZBED8L, MUS81, ARHGAP18, TUBB4B, DNM2, ACOT12, TBX5, HMGB2, TRPA1, USP25, PIGQ, NLRP6, SDCBP2, TSLIG1, SP4, METTL21C, SASH3, RAG1, FREM2, ACAT2, FAM124B, KIDINS220, B4GALNT4, TEKT5, DONSON, SERHL2, TOR1AIP2, NHSL1, LRP4, MYO9B, CNOT6L, FAM117A, GET3, CENPI, SSBP2, SCART1, CD2BP2, MCM3AP, PHB1, PSMB3, SEC11C, PIM1, POLR2B, GARIN3, PLD2, AHSG, ICAM2, TNFAIP2, PER1, CAMTA1, GRINA, CDC25B, GOLIM4, CHML, APOB, LMO1, ANKRD34B, BPNT2, ORC5, TENT4B, HAND1, ZIC5, GNG10, TBC1D20, ZHX2, TIMM44, AGBL2, DNASE1, KAT5, DLGAP3, SHISA7, BICD1, GPD2, RSPH6A, REST, TM4SF1, MAPRE3, ARL5A, LHX5, MRC2, TUBGCP2, DDX46, ADGRL1, ZKSCAN8, TTYH3, LAMP1, CAVIN4, PLXDC1, ACTG1, MTMR14, FKBP3, TJAP1, TSPAN3, CTC1, NNT, MOSPD3, NELFB, CCDC8, NR5A1, GPRC6A, RBL1, COLGALT1, CLDN11, IFFO2

Column: 12864_2021_7904_MOESM3_ESM.xlsx-down_Fts3_vs_Fs3-Unnamed_13; 12864_2021_7904_MOESM12_ESM.xlsx-down_Fts3_vs_Fs3-Unnamed_13; 12864_2021_7904_MOESM12_ESM.xlsx-down_Fts3_vs_Fs3-Unnamed_33
Caption: ≥ 2 and P < 0.00001 in Fts were identified (Fig. 2B, Table S2-1, **S2-2**)  Additional file 3: Table S2-2. Differentially methylated sites on mRNAs
Genes (10): NELFB, RAG2, NR5A1, ADGRL1, ACTB, COLGALT1, CENPI, ICAM2, RAG1, LAMP1

Column: 12864_2021_7904_MOESM12_ESM.xlsx-up_Fts_vs_Fs-Unnamed_7; 12864_2021_7904_MOESM12_ESM.xlsx-up_Fts_vs_Fs-Unnamed_20
Caption: such as sperm capacitation, calcium-mediated signaling, sperm motility, and apoptosis (Fig. 5C, D, Table **S8**)  Additional file 12: Table S8. Joint analysis of differentially methylated sites and differentially expressed mRNAs
Genes (162): PCSK7, BCCIP, AKAP17A, HOXB9, HOXB8, SYNRG, APC, TMEM260, EXO5, ZNF786, MAT2B, CARD6, ITGA5, BCL2L1, RPS3A, PDE4A, INVS, FAM3C, CFAP97, NKTR, ANKRD12, PHLDA1, TSGA10, ZNF512B, TCEAL8, DNAI3, SOX9, TSEN34, GNA11, SUCO, SAAL1, TCF3, AGL, VCF1, MAP3K13, PRPH2, PTN, RABGAP1L, PRKAR2A, PNPLA1, TRIR, PRRC2C, BMP4, ADPRM, ITPRIP, DEFB1, NPEPPS, USP53, PLCB1, NCALD, CLIC6, TEX50, ACLY, ATAD2B, HIF1AN, TRIM27, SAMHD1, VIPR1, SSBP1, IWS1, NR1H2, BCAR3, BCR, KIAA1328, DENND2A, SGMS1, PRKCE, SNTB1, GNE, ATXN7L3B, AR, BDP1, DDX17, JADE2, E2F4, DNTTIP2, SHROOM3, IFT46, ZW10, SNX18, RRAGA, AKIP1, CSTB, APOBEC3B, EIF4EBP1, RPS26, AOAH, NACC1, SMAP1, ARL4A, CCNA1, MYO1B, CLDND1, HECTD4, AFG2A, NFYC, RPL27, SLC7A2, MYEF2, UEVLD, GIPC2, TMEM164, ACSS1, GATA3, NFATC3, PTPN3, ERCC5, CDO1, SPMIP8, AKAP10, ATXN1, NOL7, ZC3H7B, GARIN4, IGSF9, LGALS3, CHUK, NUFIP2, ADGRB1, RNASE12, STOX2, PIK3R1, MPHOSPH8, PRKD3, GON7, ARFGEF1, SP2, CETN2, MOSPD1, MAP3K1, RAB27A, SPTBN1, ARHGAP5, CST11, ESCO1, TNK2, BRINP3, VTI1B, HOXB6, CASC3, MIDEAS, KIF13A, CPSF3, MAGED1, RNF2, PQBP1, PIGS, CAB39, VPS35, ZFYVE16, CSTF2T, KXD1, ARCN1, CDKL5, BICD1, AAR2, GORAB, HMGCS1, UBE2V2, HNRNPK, CDC42EP4, SNCAIP

Column: 12864_2021_7904_MOESM12_ESM.xlsx-down_Fts_vs_Fs-Unnamed_7; 12864_2021_7904_MOESM12_ESM.xlsx-down_Fts_vs_Fs-Unnamed_20
Genes (23): CDYL2, VPS29, DENND2C, NNT, TAF5L, BICD1, RBSN, CNNM1, MRPS9, MYD88, FBN3, KIAA0930, PGBD5, TMEM247, SLCO3A1, ITGA5, GNG10, PHB1, KLHL5, EPN3, FKBP3, ZNF789, HOXB8
